Source: Rummagene, which extracts columns of genes from supplementary tables. Genes are given as human symbols even where the study used another organism, and not in the table's order.

Genes (10): CADM4, CDKN1C, CHST15, ESRP1, GAPDH, IGF2BP2, NFATC2, P4HB, SERPINH1, TMEM245
Column: CTM2-12-e994-s001.xlsx-Table_S3-Unnamed_1
Caption: collected at the Southwest Hospital, Chongqing, China (2019–2021). Clinical characteristics are listed in Tables **S1**  Supporting Information  Click here for additional data file

Genes (519): A2M, AARS1, ABCA1, ABCC2, ABCD3, ACAA1, ACADM, ACAT1, ACLY, ACO1, ACOX1, ACSF2, ACTA2, ACTR3, ADAM17, ADAM9, ADCK2, ADD3, ADORA2A, AFF1, AFF3, AGAP1, AKR1A1, AKR1B1, ALDH3A2, ALDH7A1, ALDH9A1, ANAPC1, ANK2, ANK3, ANKRD13A, ANKRD36, ANO10, ANPEP, ANXA1, ANXA2, ANXA5, AP5M1, APAF1, APBB1IP, APOO, ARHGAP26, ARHGDIB, ARL6IP5, ARPC5, ASAP1, ASAP3, ASCC3, ASS1, ATM, ATP11A, ATP1A1, ATP2B4, ATP5F1A, ATP5F1B, ATP5MJ, ATP6V1H, ATPAF1, AUH, AZGP1, B2M, BARD1, BAZ1A, BCKDHB, BIVM-ERCC5, BMP2K, C1S, C3, CADPS2, CALCRL, CAMK2D, CAPN3, CAPN7, CAPZA1, CARD8, CASP4, CAT, CCDC127, CCL3, CCNB1, CD109, CD34, CD47, CD55, CD63, CD74, CD99, CDC14B, CDK14, CDK19, CDYL2, CEP170, CEP250, CGNL1, CHD1L, CHPT1, CHST15, CKB, CNKSR3, CNTNAP3B, COBLL1, COQ10A, CORO1C, COTL1, COX7B, CPEB4, CPM, CR1, CRLF3, CRMP1, CRYL1, CTHRC1, CTSH, CXCL16, CYB5D2, CYBB, CYFIP2, CYP24A1, CYSTM1, DARS1, DDB2, DDIT4, DDX17, DDX60L, DENND2D, DENND5A, DERL1, DGKA, DGKD, DHTKD1, DLD, DLST, DNAJC13, DNMT1, DNPH1, DOCK11, DOCK4, DOCK6, DOCK8, DPCD, DPY19L1, DRAM1, DROSHA, DTWD2, DUSP1, EBP, ECHDC1, ECHS1, ECSCR, EFEMP1, EGFR, EHD4, EHHADH, EIF4A1, ELF1, ELK3, ELMO1, ENO1, ENPP3, ENTPD1, ENTPD5, EPB41, EPB41L4A, EPSTI1, ERAP1, ERAP2, ERI3, ERMP1, ERO1A, ESYT2, ETFA, ETS1, EXOSC7, FABP5, FAM13A, FAM149B1, FCHSD2, FERMT1, FERMT2, FKBP1A, FLT1, FMNL2, FN1, FNBP1, FNDC3B, FOXN2, FRAS1, FRYL, FSCN1, FSTL1, FTO, GALT, GBP2, GBP3, GHITM, GIT2, GLIS3, GLRX5, GMFG, GNB4, GNB5, GOLGA4, GOT1, GOT2, GPAT2, GPATCH2L, GPCPD1, GPHRA, GPHRB, GRHPR, HABP4, HACD3, HACL1, HAGH, HAUS6, HDAC3, HGD, HIBADH, HIBCH, HIPK3, HK1, HMGCL, HOMER1, HSP90AA1, HSPD1, IDH1, IFI16, IFI27, IFI30, IFITM1, IFITM2, IFNGR2, IL10RB, IL2RG, IL34, INPP4B, IQGAP1, IQGAP2, ITGB1, ITPR2, JAK1, JPT1, KCTD3, KDM3A, KDR, KIF9, L2HGDH, LAMC1, LAMP1, LAMTOR5, LARP1B, LCP1, LDHA, LDHB, LEPROTL1, LGMN, LHPP, LIPA, LNPK, LPGAT1, LRRC28, LRRK2, LXN, LYST, LYZ, MAP3K15, MAP3K8, MAP4K4, MAPRE2, MBOAT2, MCCC2, MCM6, MCTP1, MCTP2, MCUR1, MDH1, MDM2, ME2, METTL1, MEX3D, MGAM, MIA2, MMD, MME, MPC1, MPZL1, MRS2, MT1X, MTCH2, MTHFD1L, MTHFS, MTMR2, MX1, MXRA7, MYDGF, MYH10, MYO1F, MYO6, MYOF, N4BP2L2, NAALADL2, NAIP, NBN, NDRG1, NDUFS1, NEDD4L, NFATC3, NFKB1, NIPAL2, NIPSNAP1, NNT, NOX4, NPC1, NPLOC4, NQO2, NRP1, NTN4, NTRK2, NUP188, OAT, OAZ2, OBI1, OMA1, P4HA1, P4HB, PAH, PALS1, PAPPA, PARD3B, PARP14, PARP8, PBX1, PCBD1, PCCA, PCCB, PCSK6, PCYOX1, PDHB, PDIA4, PDIA5, PDK1, PDLIM1, PEAK1, PEBP1, PEPD, PFKFB3, PFKP, PGK1, PHKA2, PHYH, PLCG2, PLD1, PLEKHA2, PLIN2, PLIN3, PLP2, PLPP1, PLPP3, PLPP4, PLSCR1, PLXNA3, POLR1E, POR, PPA2, PPP1R14B, PPP1R9B, PPT1, PRDX3, PRDX4, PRELID2, PRKCA, PRKCH, PRRC2C, PTGES3, PTGR1, PTPN12, PTPN4, PTPRD, PTPRJ, PTPRK, PTPRO, PXMP2, PYGL, RAB31, RARS1, RASSF8, RBCK1, RCN1, RDH11, RFTN1, RHOBTB3, RNASET2, RNF149, RNF213, RNMT, RPL13A, RPS19, RPS2, RTTN, S100A10, S100A11, S100A2, SAAL1, SAMHD1, SCP2, SCYL2, SDCBP, SDHB, SEC61G, SEL1L3, SEMA5A, SEMA6A, SERPINB1, SERPING1, SETD3, SFMBT1, SH3YL1, SLBP, SLC12A6, SLC27A2, SLC2A3, SLC38A1, SLC3A2, SLC41A2, SLC4A4, SLC4A7, SLFN12, SLIT2, SMARCC1, SMYD2, SOAT1, SOD2, SORT1, SP100, SP140L, SPAG9, SPCS1, SPRED1, SQOR, SSRP1, STAT1, STK36, STK39, STK4, STRADB, STRBP, SUCLA2, SUCLG1, SUCLG2, TADA2A, TAF1A, TAGLN2, TARS3, TBC1D1, TBC1D2B, TBC1D4, TBC1D8, TBL1XR1, TES, TGFBR3, THEM4, TIMP2, TLCD3A, TMBIM6, TMED9, TMEM106A, TMEM116, TMEM150A, TMEM192, TMEM45A, TMEM65, TMEM87A, TMSB10, TMSB4X, TNPO3, TOM1L1, TPCN1, TPM1, TPM4, TPRG1L, TRAFD1, TRAIP, TRAPPC9, TRPM7, TST, TTC38, TTC39B, TUBA1A, TUBA1B, TUBA1C, TUT7, TXNIP, UBC, UBE4B, UBR5, ULK4, UTP4, VEGFA, VIM, VMP1, VPS35L, VWA8, WARS1, WDFY1, WDR26, WDR72, WLS, WNK1, WTAP, WWC3, XYLB, YEATS2, YWHAH, ZBTB44, ZDHHC2, ZDHHC3, ZEB2, ZHX3, ZNF738
Column: CTM2-12-e994-s001.xlsx-Table_S6-Unnamed_9
Caption: collected at the Southwest Hospital, Chongqing, China (2019–2021). Clinical characteristics are listed in Tables **S1**  Supporting Information  Click here for additional data file

Genes (27): A2M, ABCC2, AFF1, AGAP1, ALDH7A1, CCNB1, CDYL2, CHD1L, CHST15, CNKSR3, FN1, FRYL, GLIS3, HIPK3, MAP3K15, NFATC3, NPLOC4, PCSK6, PLPP3, SLC3A2, SP100, SPAG9, TNPO3, TXNIP, UBR5, WDR72, ZBTB44
Column: CTM2-12-e994-s001.xlsx-Table_S7-Unnamed_9
Caption: collected at the Southwest Hospital, Chongqing, China (2019–2021). Clinical characteristics are listed in Tables **S1**  Supporting Information  Click here for additional data file

Genes (33): ACIN1, ALYREF, CNBP, CSTF2T, DDX3X, DDX54, EIF4A3, ELAVL1, FBL, FMR1, FXR2, HNRNPC, IGF2BP1, IGF2BP2, IGF2BP3, LARP4B, LIN28A, MOV10, NOP58, PTBP1, QKI, RBFOX2, RBM10, RBM22, SLBP, SRSF1, SRSF10, SRSF7, SRSF9, TARDBP, TRA2A, U2AF2, UPF1
Column: CTM2-12-e994-s001.xlsx-Table_S8-Table_S8_Candidate_circ-TNPO3_binding_proteins_from_starbase_prediction
Caption: collected at the Southwest Hospital, Chongqing, China (2019–2021). Clinical characteristics are listed in Tables **S1**  Supporting Information  Click here for additional data file

Genes (54): AEN, ANG, APOBEC3G, APOBEC3H, AUH, AZGP1, C2orf15, CAVIN1, CLK4, CPEB4, CSDC2, DARS1, DDX25, DDX3Y, EIF1AY, ENOX1, ESRP1, EXOSC5, EZH2, FBXO17, GAPDH, IGF2BP2, INTS6L, ISG20, LARS2, MRPS25, MSI2, NOL3, NPM2, OAS1, OAS2, OAS3, OASL, PABPC1L, PPARGC1A, PTBP1, RALYL, RBM11, RBM47, RNASE2, RNASE4, RNASE6, RNASET2, RPL36, RPL36A, RPS14, RPS19, RPS2, SAMHD1, TDRD9, TLR3, TLR7, TLR8, YBX3
Column: CTM2-12-e994-s001.xlsx-Table_S9-Table_S9_The_differentially_expressed_RBPs_in_ccRCC_based_on_TCGA_analysis_and_literature
Caption: collected at the Southwest Hospital, Chongqing, China (2019–2021). Clinical characteristics are listed in Tables **S1**  Supporting Information  Click here for additional data file

Genes (52): AEN, ANG, APOBEC3G, APOBEC3H, AUH, AZGP1, CAVIN1, CLK4, CPEB4, CSDC2, DARS1, DDX25, DDX3Y, EIF1AY, ENOX1, ESRP1, EXOSC5, EZH2, GAPDH, IGF2BP2, INTS6L, ISG20, LARS2, MRPS25, MSI2, NOL3, NPM2, OAS1, OAS2, OAS3, OASL, PABPC1L, PPARGC1A, PTBP1, RALYL, RBM11, RBM47, RNASE2, RNASE4, RNASE6, RNASET2, RPL36, RPS14, RPS19, RPS2, SAMHD1, SARS2, TDRD9, TLR3, TLR7, TLR8, YBX3
Column: CTM2-12-e994-s001.xlsx-Table_S9-Unnamed_2
Caption: collected at the Southwest Hospital, Chongqing, China (2019–2021). Clinical characteristics are listed in Tables **S1**  Supporting Information  Click here for additional data file

Genes (2359): A2ML1, A3GALT2, AAK1, AAR2, AASDH, ABCA2, ABCA7, ABCB6, ABCC1, ABCC3, ABCC6, ABCD1, ABHD17C, ABHD4, ABHD8, ABI2, ABL1, ABL2, ABR, ABTB1, ABTB2, ACD, ACO1, ACP6, ACTN1, ACTN4, ADA, ADAM11, ADAM12, ADAM15, ADAM17, ADAM30, ADAM8, ADAMTSL5, ADAR, ADARB1, ADAT1, ADCY3, ADCY6, ADCY9, ADD1, ADGRB2, ADGRG3, ADGRL1, ADIPOR1, ADM2, ADNP, ADRM1, ADSS1, AFAP1L2, AFF1, AFF4, AGA, AGAP1, AGAP3, AGBL2, AGFG1, AGPAT1, AGRN, AHCTF1, AHCYL1, AHCYL2, AHDC1, AHR, AJM1, AKAP12, AKAP13, AKAP6, AKAP8L, AKNA, AKR1B1, AKT1, ALAS1, ALCAM, ALDOA, ALDOC, ALG2, ALKBH5, ALMS1, ALOX15, ALPG, ALPK3, ALPL, ALPP, AMFR, AMH, AMIGO3, AMMECR1L, AMN, AMPD2, AMZ1, ANAPC1, ANAPC2, ANAPC5, ANAPC7, ANKH, ANKLE2, ANKRD11, ANKRD13B, ANKRD13D, ANKRD27, ANKRD33B, ANKRD34A, ANKRD52, ANKRD61, ANKRD9, ANKS6, ANO6, ANO8, ANTXR1, ANXA11, ANXA6, ANXA7, AP1M1, AP1S3, AP2A1, AP2B1, AP2M1, AP3M1, AP5Z1, APBB3, APH1B, APOA1, APOBEC3D, APOL5, APP, APRT, ARAF, ARAP1, ARB2A, ARC, ARCN1, ARF6, ARFGAP1, ARFGEF2, ARHGAP11B, ARHGAP17, ARHGAP21, ARHGAP23, ARHGAP27, ARHGAP4, ARHGDIA, ARHGEF17, ARHGEF18, ARHGEF4, ARID1A, ARID1B, ARID2, ARID3A, ARID5B, ARIH1, ARL17A, ARL2BP, ARL6IP1, ARL9, ARPC3, ARPC5, ARRB2, ARRDC2, ARSJ, ASAP1, ASB13, ASB16, ASB8, ASPHD1, ASS1, ASXL1, ASXL2, ATAD3A, ATF1, ATF6, ATG2A, ATG4A, ATG9A, ATMIN, ATN1, ATOSB, ATP13A1, ATP13A3, ATP1A1, ATP2A2, ATP2B1, ATP5PF, ATP6AP1, ATP6V0A4, ATXN1L, ATXN2, ATXN2L, AVL9, AVPI1, AXIN1, AXL, B3GAT3, B3GNT3, B3GNT6, B3GNT8, B3GNT9, B4GALNT4, B4GALT2, BACE2, BACH1, BAG3, BAG6, BAHCC1, BAMBI, BAP1, BASP1, BATF, BAZ1B, BAZ2A, BBLN, BCAN, BCAR1, BCAR3, BCAT2, BCKDHB, BCKDK, BCL2L1, BCL3, BCL6, BCL7B, BCL9L, BCOR, BCR, BEGAIN, BET1L, BHLHA15, BIRC3, BLTP2, BMERB1, BMP2, BMP6, BPNT2, BPTF, BRAF, BRAT1, BRD2, BRD4, BRF2, BRI3, BRPF1, BSG, BTBD2, C11orf24, C11orf42, C12orf43, C12orf57, C12orf75, C17orf107, C17orf58, C19orf38, C19orf44, C1QL1, C1QTNF6, C1orf56, C22orf23, C3, C5orf24, C6orf136, C6orf62, C6orf89, C9, CA12, CABIN1, CABLES2, CACNA1E, CACNA1G, CACNB3, CACNG1, CACTIN, CAD, CADM4, CALCOCO1, CALCRL, CALM3, CALML4, CALR, CAMK1, CAMKK2, CAMLG, CAMSAP1, CAMSAP2, CAMTA2, CANT1, CAPN1, CAPN11, CAPN12, CAPN2, CAPNS1, CAPRIN1, CARD10, CARD9, CARM1, CASKIN1, CASP4, CAVIN1, CBARP, CBR4, CBX4, CBX6, CCAR2, CCDC157, CCDC188, CCDC24, CCDC6, CCDC74B, CCDC85B, CCDC85C, CCDC86, CCDC97, CCL1, CCN4, CCNA2, CCND3, CCNI, CCNK, CCNP, CCNY, CD276, CD2BP2, CD44, CD55, CD68, CD81, CDC14B, CDC20, CDC25B, CDC42BPB, CDC42BPG, CDC42EP1, CDC42EP2, CDC42SE1, CDCP1, CDH2, CDH23, CDH8, CDK11B, CDK12, CDK13, CDK16, CDK18, CDK2AP1, CDK6, CDKN1A, CDKN1C, CDPF1, CDR2L, CDRT15, CDT1, CDV3, CEBPD, CEBPZOS, CEL, CELF5, CELSR1, CELSR2, CEMIP, CEND1, CENPB, CENPO, CENPVL2, CEP57, CERCAM, CERS1, CERS2, CFAP184, CFAP410, CFAP61, CFL1, CFP, CHAC1, CHADL, CHD4, CHD7, CHD8, CHD9, CHERP, CHKA, CHMP1A, CHMP7, CHPF, CHRAC1, CHRM4, CHRNA10, CHRNB1, CHRNB2, CHST12, CHST15, CHST2, CHST3, CHSY1, CHTF18, CIAO1, CIB1, CIC, CIMIP2B, CISD3, CISH, CITED2, CITED4, CIZ1, CKAP4, CKB, CKM, CLCC1, CLEC18B, CLEC2L, CLEC3B, CLIC3, CLIP2, CLMP, CLPTM1L, CLTA, CLTC, CLUH, CMIP, CNIH2, CNNM3, CNOT1, CNOT12, CNOT4, CNP, CNST, COASY, COBL, COG1, COL14A1, COL16A1, COL4A2, COL5A1, COL6A1, COL7A1, COL9A3, COPG1, COQ10A, CORO1B, CORO2A, COX18, COX4I2, CPD, CPEB1, CPLANE1, CPLANE2, CPLX1, CPNE1, CPOX, CPS1, CPSF7, CPTP, CRACR2B, CRADD, CREB3L2, CREBBP, CREG2, CRIM1, CRK, CRKL, CRTAP, CRTC2, CRTC3, CRYBG2, CSE1L, CSF1R, CSGALNACT1, CSK, CSNK1E, CSPG4, CSRNP2, CSRP1, CSTB, CTBP1, CTBP2, CTDNEP1, CTDP1, CTDSP2, CTSD, CTXN1, CUL7, CUL9, CWH43, CXCL11, CXCR5, CXXC1, CXXC5, CXorf38, CYB561, CYFIP1, CYP26B1, CYP2S1, CYREN, CYTH1, CYTH3, DAB2IP, DAG1, DAP, DAPK3, DCAF11, DCBLD2, DCLRE1B, DCTN1, DDIT4, DDR1, DDX18, DDX19A, DDX39A, DEAF1, DECR2, DEDD2, DEFB113, DENND4B, DENND5A, DEPDC7, DERPC, DESI2, DGAT2L6, DGKA, DHCR24, DHRS13, DHX16, DIP2B, DISP1, DLD, DLG5, DLX4, DMPK, DMRTA2, DMTN, DMWD, DMXL1, DNAJB12, DNASE1L2, DNER, DNMBP, DOCK5, DOCK7, DOK4, DOLK, DOLPP1, DONSON, DPF1, DPF2, DPM2, DPP9, DR1, DRG2, DROSHA, DSN1, DTL, DTNBP1, DTX2, DUSP1, DUSP14, DUSP16, DUSP4, DUSP5, DUSP9, DVL1, DVL3, DYM, DYNC1H1, DYNC2I2, DYRK1A, DZIP1, E2F1, EBF2, EBPL, ECH1, ECI1, EDC4, EDN1, EDN2, EEF1A2, EEF2, EEF2KMT, EEIG1, EEIG2, EFCAB14, EFEMP1, EFHD1, EFNA1, EFNA4, EGFLAM, EGFR, EGLN2, EHBP1L1, EHD2, EHD4, EHMT2, EIF2AK1, EIF2AK3, EIF2D, EIF3B, EIF4EBP2, EIF4G1, EIF4G3, ELAC2, ELK3, ELK4, ELL, ELMO3, ELOB, EMB, EME1, EMID1, EML6, EMSY, ENAH, ENG, ENTREP3, EP300, EP400, EPAS1, EPB41L1, EPB41L4B, EPC2, EPHA2, EPHB4, EPHX3, EPN1, EPOP, EPPK1, ERBB3, ERCC2, ERF, ERGIC1, ERI3, ESPL1, ESR1, ESRP2, ESYT2, ETV4, ETV5, ETV6, EVA1B, EVI5L, EXTL3, F2RL3, F8A2, FA2H, FAAP100, FAF1, FAM120A, FAM120AOS, FAM131A, FAM133B, FAM168B, FAM184A, FAM193A, FAM193B, FAM20C, FAM3B, FAM8A1, FARP1, FASN, FAT1, FAT3, FBLN1, FBRS, FBRSL1, FBXL16, FBXL19, FBXO41, FBXO7, FDFT1, FDX2, FEM1B, FES, FEZ2, FGFR1, FGFR3, FGFRL1, FHIP2B, FHL1, FKBP10, FKBP15, FKBP8, FLAD1, FLII, FLNA, FLOT1, FLVCR1, FLYWCH1, FMNL1, FNDC11, FNDC3A, FOSL1, FOSL2, FOXC1, FOXC2, FOXE1, FOXH1, FOXJ3, FOXK1, FOXK2, FOXM1, FOXN1, FOXN3, FOXO1, FOXO3, FOXO6, FOXP4, FREM1, FRMD8, FSCN1, FSTL1, FSTL3, FTH1, FTSJ1, FURIN, FUZ, FXR2, FXYD5, FYRD1, FZD10, G6PC3, GAA, GADD45A, GALK1, GAPDH, GAREM2, GAS2L1, GATA2, GATA6, GATAD2A, GATAD2B, GBA1, GCN1, GDPD3, GDPD5, GEMIN4, GET4, GFPT1, GGA1, GGA2, GGA3, GHRH, GHSR, GID4, GINS2, GIPC3, GIT1, GJB3, GJD3, GLCCI1, GLG1, GLI2, GLIS2, GLIS3, GLO1, GLT8D2, GLUD1, GMIP, GMPR, GNA11, GNA12, GNA13, GNA15, GNAQ, GNAT1, GNB1, GNG13, GNL3L, GNRH1, GNS, GOLGA3, GOLPH3, GOLT1A, GORASP2, GOT2, GP2, GP9, GPAA1, GPC1, GPC6, GPD1, GPI, GPKOW, GPN2, GPR156, GPR160, GPR3, GPR45, GPR75-ASB3, GPR84, GPRIN1, GPRIN3, GPSM2, GPX1, GPX4, GRAMD1A, GRAMD1B, GRAMD2A, GRAMD2B, GRB10, GRHL3, GRIN2C, GRIN2D, GRIN3B, GRINA, GRIP2, GRK2, GRK6, GRN, GRWD1, GSDME, GSE1, GSG1L, GSK3A, GSK3B, GSTM4, GTF2IRD1, GTPBP1, GTPBP6, GTSF1L, GUCA2A, GYS1, GZMM, H1-8, H2AC16, H2AX, H2AZ2, H2BC12L, H4C9, HAP1, HCFC1, HCN2, HDAC7, HDGFL3, HDLBP, HEATR1, HEG1, HELZ2, HES2, HES3, HEXB, HIP1R, HIPK3, HIRIP3, HIVEP1, HM13, HMBOX1, HMCES, HMG20B, HMGA1, HMGN4, HMGXB3, HNF1B, HNRNPA3, HNRNPL, HNRNPUL1, HOXA11, HOXB9, HOXC13, HP1BP3, HPCAL1, HR, HS2ST1, HS3ST2, HS6ST1, HSD11B2, HSD17B4, HSD3B7, HSH2D, HSP90AA1, HSPA1A, HSPA1B, HSPA5, HSPA8, HSPB8, HSPB9, HSPG2, HTR6, HTT, HUS1B, HUWE1, HYOU1, ICAM4, ICE1, ICMT, IER5, IER5L, IFFO2, IFI30, IFITM1, IFITM10, IFITM2, IFITM3, IGF1R, IGF2BP2, IGFBP4, IGFBP7, IGFLR1, IGSF6, IGSF8, IKBKG, IL12RB1, IL15, IL15RA, IL17C, IL19, IL34, IL4I1, INF2, ING4, INPP5A, INPP5E, INPPL1, INSM1, INTS1, INTS3, IPO13, IPO9, IQGAP3, IQSEC1, IQSEC2, IRAK1, IRF2BP1, IRF2BP2, IRF2BPL, IRS1, IRS2, IRX3, ISG20L2, ITGA1, ITGA2, ITGA3, ITGA5, ITGAV, ITGB4, ITGB5, ITGB7, ITPK1, ITPR3, ITPRIP, ITPRIPL2, IZUMO1R, IZUMO4, JADE2, JAK1, JMJD1C, JMJD7-PLA2G4B, JMY, JPH3, JPT2, JUNB, JUND, JUP, KANK1, KANK2, KANSL1, KANSL3, KARS1, KATNB1, KCMF1, KCNAB2, KCNC4, KCNE4, KCNK1, KCNK7, KCNK9, KCNQ1, KCTD13, KDELR1, KDELR3, KDM2A, KDM3B, KDM4A, KDM5C, KDM6A, KDM6B, KHNYN, KHSRP, KIAA0040, KIAA1143, KIAA1191, KIAA1217, KIAA1549, KIAA1671, KIAA2013, KIF1C, KIF20A, KIF23, KIF26A, KIF2B, KIF3C, KIF7, KLC2, KLF13, KLF16, KLF2, KLF3, KLF4, KLF5, KLF9, KLHDC4, KLHL21, KMT2A, KMT2B, KMT2C, KMT2D, KMT2E, KPNA2, KPNA6, KPNB1, KRIT1, KRT17, KRT18, KRT8, KRT80, L1CAM, LACTBL1, LAG3, LAMA5, LAMC1, LAMP1, LAPTM4B, LARGE2, LARP1, LARP4B, LASP1NB, LATS2, LBR, LCP1, LDB3, LDHA, LDHAL6B, LDHC, LDLR, LDLRAD2, LDOC1, LENG1, LETM2, LGALS3, LGALS3BP, LGR4, LGSN, LHFPL4, LIFR, LILRB2, LIMD2, LIMK1, LIN54, LIN7B, LIX1L, LLGL1, LMNA, LMNB2, LMOD2, LMTK2, LONP1, LPAR2, LPCAT1, LPIN2, LRFN3, LRFN4, LRG1, LRP10, LRP3, LRP5, LRRC10B, LRRC17, LRRC38, LRRC41, LRRC43, LRRC58, LRRC59, LRRC73, LRRK1, LRSAM1, LSMEM2, LTBP3, LTBP4, LTBR, LTC4S, LYPD3, LZTS2, MACF1, MAD2L1, MAF1, MAFA, MAFK, MAGI3, MAL2, MAMLD1, MAN2A1, MAN2B1, MAN2C1, MAP1LC3B, MAP1S, MAP2K3, MAP2K7, MAP3K1, MAP3K11, MAP3K15, MAP3K21, MAP3K3, MAP4, MAP4K2, MAP7D1, MAPK1, MAPK11, MAPK4, MAPK7, MAPK8IP3, MAPKAPK2, MARK2, MARK4, MARVELD1, MAST2, MAST4, MAZ, MBD1, MBD2, MBD6, MBNL1, MBNL2, MBNL3, MBOAT7, MBP, MCFD2, MCL1, MCM2, MCM3, MCM3AP, MCM5, MCM7, MCMBP, MCOLN1, MCUB, MDGA2, MDM2, ME2, ME3, MEA1, MED1, MED11, MED13L, MED14, MED15, MEF2D, MEGF10, MEGF11, MEGF9, MEIS3, MEN1, MEP1B, MEPCE, MESP2, MET, METRN, METRNL, METTL14, MEX3C, MEX3D, MFAP2, MFHAS1, MFN2, MFNG, MFSD12, MGAT4B, MGAT5B, MGLL, MGMT, MGST2, MIA, MICALL1, MICALL2, MIDEAS, MIDN, MIIP, MINK1, MISP, MKNK2, MLEC, MLF2, MLKL, MLLT1, MLLT6, MLNR, MLXIP, MMP15, MMP17, MN1, MNT, MOB1A, MOGS, MOV10, MPG, MPND, MPRIP, MRLN, MRO, MROH6, MROH8, MRPL12, MRPL37, MRPL58, MRPS10, MRPS24, MRPS25, MRPS28, MRPS30, MSANTD1, MSL2, MSLN, MSN, MTCH1, MTCL1, MTCL2, MTDH, MTFR1L, MTHFD1, MTM1, MTOR, MTPN, MTRR, MTSS2, MTUS1, MUC1, MUC5AC, MUC6, MXRA7, MYBL2, MYBPC3, MYC, MYD88, MYEOV, MYL6, MYO1C, MYO1E, MYO7A, MYOCOS, MYOF, MYOZ3, MYPN, MYRF, MYT1L, NACC1, NAF1, NANS, NAT10, NAT14, NAT9, NAV1, NAV2, NBPF15, NBPF8, NCAPD3, NCAPG2, NCCRP1, NCF2, NCKAP5L, NCKIPSD, NCOA3, NCOA6, NCOR2, NDE1, NDEL1, NDN, NDRG1, NDST4, NDUFAF3, NDUFB7, NECAP1, NECTIN1, NECTIN3, NEDD4L, NELFB, NETO2, NF1, NF2, NFAT5, NFATC1, NFATC2, NFATC3, NFIC, NFKB1, NFKB2, NFU1, NHERF1, NHERF4, NHP2, NHS, NHSL3, NIBAN2, NINJ1, NIPA2, NIPBL, NLGN2, NLGN3, NLRC5, NME4, NOA1, NOAZFP, NOC2L, NOCT, NOL4L, NOLC1, NOMO1, NOMO2, NOP10, NOP53, NOS1AP, NOTCH2, NPAS1, NPAS2, NPAS3, NPC1, NPDC1, NPIPA1, NPIPA7, NPIPB11, NPIPB5, NPM2, NPR3, NPRL3, NPTX1, NR1D1, NR2F2, NR2F6, NR4A1, NR4A3, NRBP2, NRDC, NREP, NRN1L, NSD2, NSD3, NSMF, NSUN5, NT5C1A, NT5DC1, NT5DC2, NTAN1, NTRK1, NTSR1, NUAK1, NUDT16L1, NUDT18, NUDT4, NUFIP2, NUMBL, NUP153, NUP205, NUP210, NUP214, OAF, OAS2, OAS3, OASL, OCEL1, ODAD3, OGDH, OLFM1, OLFML3, ONECUT2, OR10T2, OR13H1, OR2K2, OR5AS1, OR6C65, ORAI3, OSBP2, OSMR, OSTC, OTUD5, OTX1, OXA1L, OXSR1, P2RX2, P2RX4, P3H1, P3H2, P3H4, P4HB, PA2G4, PABPC1, PABPC4, PACS1, PACSIN1, PAF1, PAFAH1B1, PAICS, PALLD, PANX2, PAPOLA, PAQR4, PARP6, PBX3, PCBD1, PCBP1, PCBP2, PCBP4, PCCB, PCDH1, PCGF2, PCGF5, PCNX1, PCNX3, PCSK7, PCSK9, PDCD2L, PDE2A, PDE4A, PDE8A, PDGFA, PDGFB, PDHA1, PDIA2, PDK2, PDLIM2, PDLIM7, PDPK1, PDXK, PEDS1, PEG10, PELP1, PER1, PER2, PEX11G, PEX19, PFKL, PFKP, PFN1, PGAM1, PGAM4, PGAM5, PGAP6, PGBD5, PGPEP1L, PHACTR4, PHB2, PHC3, PHF1, PHF12, PHF19, PHF2, PHF21A, PHGDH, PHLDA1, PHLDA2, PHLDA3, PHLDB1, PHLPP1, PHOX2A, PHYHD1, PI16, PID1, PIEZO1, PIGQ, PIGS, PIGT, PIGV, PIGW, PIK3C2B, PIK3CD, PIK3R2, PIK3R3, PIM1, PIM3, PIP4K2C, PIP5K1A, PIP5K1C, PITPNM1, PITX1, PKD1, PKM, PKN1, PKP3, PLA2G4F, PLAC9, PLAGL1, PLAUR, PLBD2, PLCD3, PLCG1, PLCXD1, PLD4, PLD6, PLEC, PLEKHG2, PLEKHG3, PLEKHG4, PLEKHG7, PLEKHH3, PLG, PLIN3, PLIN4, PLK1, PLOD3, PLP2, PLPPR4, PLSCR3, PLXNA1, PLXNA2, PLXNA3, PLXNB2, PLXNB3, PLXND1, PMEPA1, PML, PMP22, PNMA1, PNPLA2, PNPLA6, PODXL, PODXL2, POFUT4, POGK, POGLUT3, POGZ, POLD1, POLG, POLR2A, POLR2C, POLR3E, POLRMT, POM121, POM121C, POMT1, POP5, POU2F1, POU2F3, PPARGC1A, PPDPF, PPIF, PPM1A, PPM1M, PPP1R10, PPP1R11, PPP1R13L, PPP1R15B, PPP1R18, PPP1R26, PPP1R27, PPP1R9B, PPP2R1A, PPP2R1B, PPP2R3B, PPP2R5A, PPP2R5D, PPP2R5E, PPP3CA, PPP6R1, PPP6R3, PPRC1, PPTC7, PRADC1, PRCC, PRDM1, PRDM4, PRELID1, PREX1, PRKAG1, PRKAR1B, PRKCA, PRKCI, PRKD2, PRKDC, PRMT2IP, PROCA1, PROSER1, PRPF8, PRR12, PRR14, PRR19, PRR35, PRR36, PRR7, PRRC1, PRRC2A, PRRC2B, PRRC2C, PRRT1B, PRSS23, PRSS38, PRSS48, PSMB4, PSMD14, PTGER1, PTGER4, PTGR3, PTGS1, PTMS, PTOV1, PTP4A1, PTPN12, PTPN14, PTPN23, PTPN9, PTPRA, PTPRCAP, PTPRF, PTPRJ, PTPRM, PTPRS, PTRH2, PTTG1IP, PUS1, PVR, PWWP2B, PXDC1, PXDN, PXN, PYGM, PYGO1, PYGO2, QKI, QRFP, QSER1, R3HCC1, R3HDM1, R3HDM2, RAB24, RAB29, RAB35, RAB40A, RAB43, RAB7A, RABL6, RAC1, RAD23B, RAD52, RAD54L, RAF1, RAI1, RALBP1, RALGDS, RALY, RANBP9, RAP2A, RAPH1, RARA, RARRES2, RARS1, RASA2, RASAL2, RASGEF1C, RASL10B, RAVER1, RAVER2, RBBP6, RBCK1, RBM3, RBM33, RBPMS, RCC1, RCC1L, RCC2, RCCD1, RECQL4, RELT, RENBP, REPIN1, REPS1, REPS2, RETREG1, RFLNB, RFTN2, RFX7, RGL2, RGL3, RGS11, RGS3, RHBDD2, RHBDL1, RHNO1, RHOB, RHOC, RHOF, RHOG, RHOT2, RILP, RILPL1, RIN1, RIN3, RIPOR1, RITA1, RMND5A, RNF10, RNF114, RNF130, RNF166, RNF167, RNF187, RNF208, RNF213, RNF26, RNF31, RNF39, RNF40, RNF44, RNH1, RNPEP, RNPEPL1, RNPS1, ROBO1, RPAP1, RPL15, RPL26L1, RPL31, RPN2, RPRD1B, RPS16, RPS4Y2, RPS6KA1, RPTOR, RPUSD3, RRAGC, RRAS, RRN3, RSKR, RSPH6A, RTL6, RTL8A, RTL8B, RTL8C, RTN4, RTN4R, RTN4RL2, RUMY3, RUNX1T1, RUNX3, RUSC2, RUSF1, RXRA, S100A11, S100A16, SACK1A, SACK1D, SACK1G, SAMD1, SAMD14, SAMD4B, SAP130, SAPCD2, SAR1B, SARDH, SBF1, SBNO2, SCAF1, SCAND1, SCARA3, SCARB1, SCARB2, SCD5, SCMH1, SCN1B, SCN3B, SCRIB, SCYL1, SDC1, SDC3, SDF4, SDHA, SDR39U1, SDS, SEC16A, SEC23IP, SEC24A, SEC24D, SEC31A, SELENBP1, SELENON, SELENOO, SEMA3F, SEMA4A, SEMA4B, SEPTIN9, SERINC2, SERINC3, SERPIND1, SERPINE1, SERPINH1, SESN2, SETD1A, SETD1B, SETD5, SETD6, SETX, SEZ6L2, SF1, SFMBT2, SFPQ, SFXN3, SFXN5, SGCD, SGK1, SH2B2, SH2B3, SH3BGRL3, SH3BP2, SH3BP5L, SH3D19, SH3GL1, SH3GLB2, SH3KBP1, SH3PXD2A, SH3RF3, SH3TC1, SHANK3, SHB, SHC1, SHCBP1, SHISA5, SHKBP1, SHMT2, SIAH1, SIAH2, SIDT2, SIGMAR1, SIK1, SIK2, SIK3, SIM2, SIMC1, SIN3A, SIN3B, SIPA1, SIX5, SKA1, SKI, SLA2, SLAIN2, SLC10A3, SLC10A4, SLC12A5, SLC12A9, SLC16A3, SLC17A8, SLC1A5, SLC25A1, SLC25A22, SLC25A23, SLC25A34, SLC25A39, SLC25A41, SLC25A43, SLC25A47, SLC25A6, SLC29A3, SLC29A4, SLC2A1, SLC33A2, SLC35E1, SLC35E2B, SLC35F2, SLC38A1, SLC39A10, SLC39A14, SLC39A5, SLC3A2, SLC41A1, SLC41A3, SLC43A3, SLC44A1, SLC44A4, SLC45A1, SLC48A1, SLC4A1AP, SLC4A2, SLC52A2, SLC5A10, SLC5A11, SLC5A2, SLC6A3, SLC6A6, SLC6A8, SLC71A2, SLC7A5, SLCO3A1, SLFNL1, SLURP1, SMAD3, SMAD6, SMAD7, SMARCA4, SMARCD1, SMCR8, SMG1, SMG5, SMG7, SMG8, SMIM10L2A, SMIM24, SMIM29, SMIM5, SMOC1, SMPD4, SMTN, SMURF1, SMYD2, SNAI1, SNAI2, SND1, SNED1, SNN, SNRNP200, SNRNP48, SNTA1, SNTB2, SNX1, SNX22, SNX33, SNX9, SOCS1, SOCS3, SOCS7, SORBS3, SOS1, SOWAHB, SOWAHC, SOX12, SOX13, SOX4, SOX9, SP1, SP2, SPACDR, SPAG4, SPAG5, SPAG7, SPATA2, SPATA25, SPATA32, SPC24, SPDYE10, SPEG, SPEM1, SPHK1, SPIB, SPIN4, SPINDOC, SPIRE1, SPNS1, SPRED1, SPRING1, SPRYD7, SPTAN1, SPTBN1, SQSTM1, SRC, SRCAP, SREBF1, SREBF2, SRF, SRP72, SRPRA, SRRM2, SS18, SSBP3, SSBP4, SSH1, SSH3, SSR1, SSR2, ST14, ST6GALNAC4, ST6GALNAC6, ST8SIA2, STAB1, STAC3, STARD9, STAT3, STAT6, STAU1, STH, STK10, STK17A, STK24, STMP1, STOML3, STOX2, STPG4, STRA8, STRIP1, STS, STX10, STXBP1, SULF2, SUMO4, SUSD2, SUZ12, SYCN, SYNGR3, SYNPO, TAB2, TAB3, TACC3, TACR2, TADA2B, TAF11, TAF4, TAF4B, TAF6, TAF9B, TAFA1, TAGLN2, TAL1, TANC2, TAP1, TAP2, TAPBP, TARS2, TASOR2, TATDN2, TBC1D10A, TBC1D10B, TBC1D2, TBC1D8, TBC1D9B, TBKBP1, TBX1, TBX3, TCERG1, TCF12, TCF20, TCF3, TCF7, TCFL5, TEF, TEKT3, TEKTIP1, TENT4A, TESK1, TESMIN, TET2, TET3, TEX35, TEX52, TFDP2, TFG, TFPI, TGFB1, TGFB1I1, TGFBR3, TGFBR3L, TGFBRAP1, TGIF1, TGM2, THEM5, THEM6, THOC5, THOP1, THRA, TICAM1, TICRR, TIMM13, TIMM22, TIMP2, TIMP3, TIPARP, TKT, TLCD3A, TLE2, TLE3, TLK1, TLN1, TLNRD1, TMBIM6, TMC4, TMC6, TMED7-TICAM2, TMEM117, TMEM123, TMEM129, TMEM131, TMEM132A, TMEM18, TMEM181, TMEM184B, TMEM198, TMEM214, TMEM216, TMEM217, TMEM222, TMEM223, TMEM240, TMEM242, TMEM245, TMEM250, TMEM259, TMEM265, TMEM39B, TMEM65, TMEM88, TMEM97, TMUB2, TNFAIP1, TNFAIP2, TNFRSF10D, TNFRSF12A, TNFRSF1A, TNFRSF21, TNFRSF25, TNFRSF4, TNFSF12, TNFSF13, TNFSF14, TNIP2, TNN, TNRC18, TNS4, TNXB, TOB2, TOM1L1, TOM1L2, TOMM40, TOR3A, TOR4A, TOX3, TP53I13, TP53INP2, TPBG, TPD52, TPGS2, TPM2, TPPP, TPSG1, TRABD, TRAF4, TRAF7, TRAM1L1, TRAP1, TREX1, TRHDE, TRIB1, TRIB3, TRIM11, TRIM14, TRIM15, TRIM24, TRIM25, TRIM26, TRIM28, TRIM29, TRIM33, TRIM47, TRIM56, TRIM8, TRIO, TRIOBP, TRIP13, TRPM2, TRPS1, TRPV1, TSC22D1, TSC22D2, TSC22D4, TSHZ1, TSKU, TSPAN19, TSPAN3, TSPO, TSSC4, TSSK6, TTC23, TTC36, TTC7A, TTC9B, TTL, TTLL12, TTLL4, TTYH3, TUBA1A, TUBA1B, TUBA1C, TUBA4B, TUBB, TUBB4B, TUBG1, TUBG2, TUBGCP4, TUG1, TUSC3, TXLNA, TXNDC11, TXNDC12, TXNDC5, TYK2, UAP1L1, UBA1, UBALD1, UBALD2, UBAP1, UBAP2, UBAP2L, UBE2D2, UBE2D3, UBE2G1, UBE2J1, UBE2Q1, UBE2R2, UBE2V1, UBFD1, UBIAD1, UBL4A, UBN1, UBN2, UBOX5, UBQLN2, UBQLN4, UBR4, UBXN4, UCN, UCP2, UHMK1, ULK1, ULK4, UNC119, UNC13D, UNC45A, UNC5D, UPF1, UPK3B, UQCR11, UQCRC2, USB1, USE1, USF3, USP10, USP22, USP25, USP3, USP31, USP35, USP36, USP5, USP8, USP9X, UTP4, UVRAG, VAC14, VAMP2, VARS1, VASN, VAT1, VAV2, VCL, VCP, VEGFB, VEZF1, VHLL, VKORC1L1, VPS37A, VPS39, VPS52, VWA7, VWCE, WAC, WASF2, WASHC2A, WASL, WBP2NL, WDR1, WDR18, WDR24, WDR26, WDR27, WDR45B, WDR55, WDR59, WDR81, WDR82, WDTC1, WFDC1, WHRN, WIPI2, WIZ, WNK1, WNK2, WNT7B, WRNIP1, WSCD2, WWC1, WWTR1, XIAP, XPO6, XPO7, XYLT2, YAP1, YBX3, YIPF2, YIPF3, YRDC, YTHDF1, YTHDF3, YWHAQ, YY1, ZACN, ZBED1, ZBED3, ZBED4, ZBTB17, ZBTB38, ZBTB4, ZBTB44, ZBTB7A, ZBTB7B, ZC3H10, ZC3H3, ZC3HAV1, ZC4H2, ZCCHC14, ZCCHC2, ZDHHC12, ZER1, ZFAND3, ZFAND5, ZFHX3, ZFP36, ZFP36L1, ZFP36L2, ZFR, ZIC2, ZMIZ1, ZMIZ2, ZMYND15, ZNF142, ZNF207, ZNF213, ZNF219, ZNF254, ZNF28, ZNF316, ZNF318, ZNF335, ZNF384, ZNF385A, ZNF398, ZNF431, ZNF467, ZNF469, ZNF488, ZNF496, ZNF526, ZNF554, ZNF557, ZNF574, ZNF579, ZNF580, ZNF584, ZNF598, ZNF646, ZNF675, ZNF687, ZNF689, ZNF703, ZNF800, ZNF860, ZNF865, ZNFX1, ZNHIT3, ZNRF2, ZSWIM1, ZSWIM4, ZSWIM5, ZSWIM8, ZYX
Column: CTM2-12-e994-s001.xlsx-Table_S12-Unnamed_6
Caption: collected at the Southwest Hospital, Chongqing, China (2019–2021). Clinical characteristics are listed in Tables **S1**  Supporting Information  Click here for additional data file

Paper: PMC9309750 (part 1 of 2)
